Source: Rummagene, which extracts columns of genes from supplementary tables. Genes are given as human symbols even where the study used another organism, and not in the table's order.

Genes (10): ACACB, ADIPOQ, FABP4, G0S2, IL6, KRT19, LPL, NT5E, PLIN1, RBP4
Column: SCI2024-5789593.nxml-Table_2-Gene_symbol

Genes (10): ELF3, EZH2, MXD3, SOX13, TFDP1, YY1, ZFP37, ZNF2, ZNF501, ZNF512
Column: SCI2024-5789593.nxml-Table_4-Gene_symbol

Paper: PMC11377116
